Paper: PMC8416454
Gene lists read by software from the paper's tables and supplementary files (Rummagene). Names were converted to human gene symbols, whatever the organism studied; row order is not kept.

Column: fgene-12-688447.nxml--Unnamed_6
Caption: DEG analysis of GSE126124 and GSE**3**  Top five downregulated DEGs and their corresponding p-values and logFC values of the UC-specific, CD-specific, and common genesGene symbolNPRL2MYCBP2CLIC3MARK2SNRNP70
Genes (5): NPRL2, CLIC3, MYCBP2, SNRNP70, MARK2
